Source: Rummagene, which extracts columns of genes from supplementary tables. Genes are given as human symbols even where the study used another organism, and not in the table's order.

Genes (6): MMP2, TIMP2, COL1A1, DRD4, BCL2, OPN5
Column: Data_Sheet_1.docx-0-Primary_antibody

Paper: PMC13501907
